Gene lists read by software from the paper's tables and supplementary files (Rummagene). Names were converted to human gene symbols, whatever the organism studied; row order is not kept.

Genes (1344): POLR1H, WSB1, TAAR6, SCPEP1, OR6C70, PCNX1, IL2, KAT14, RPS5, TCFL5, HES6, ANKRD9, FGFR1OP2, DCUN1D4, SPP2, VPS36, IDO1, SQLE, ELP1, TCHHL1, RPL6, RNF44, SFXN5, ADAM21, SEC61B, CCND3, NHERF2, ZDHHC15, ARL2BP, HCST, AGBL5, PNLIP, MTFR1L, NOP53, PAOX, LMBR1, KRT36, GK2, PPY, GCM1, KRI1, ADCY3, GIT2, ST6GALNAC4, KIR2DL3, FAM120B, MANSC1, FSCB, ATRN, OXT, ADSS2, TTBK2, POMP, TMEM245, KRTAP24-1, CRAT, DCBLD2, ZNF735, REPS1, SMARCD3, HEATR3, CWH43, SPSB2, IRF3, ZNF780B, RABGEF1, ATP1A4, DPPA4, ZNF484, QTMAN, SEMA3D, EPG5, LRRC74A, CCNI, VPS50, GCM2, ARMC2, SERPINB3, RALGPS1, CPD, TXNDC17, CCDC181, ZNF205, SRSF5, TAS2R4, SMR3A, PPT1, SERF2, MAD2L1BP, NKX2-4, ARL1, POMC, CINP, RFPL4A, PGLYRP1, NDUFAF7, HOXC11, BRD9, ARMH3, MON1B, GAB2, USP30, GPR32, EXOC2, CIZ1, OR52N5, PCYOX1, MAEA, NTN5, FAH, LTO1, KRTAP5-3, MINPP1, USP31, FBXO42, TNFRSF9, KDM5B, CDX4, ARX, NLRP5, GOLGA7B, CSF2, C16orf78, GC, RELCH, PCDHB10, NUFIP1, WNT2B, LOXL3, RDH8, LSM5, ACVR1B, TLX3, TAAR2, DKK2, PAXX, SNX14, GCHFR, RAB11FIP4, OR4F5, RHOXF2B, C1orf54, CATSPERG, FAU, KITLG, EDN2, MARCHF2, KIAA0930, MAGEB2, TM9SF4, FHOD3, WDR37, CCDC124, LGALS8, ITGAE, CDK17, RPL7A, SGPP1, ALDH1L1, SRPK2, TXNDC16, NT5C, VASH1, RPL7, MAGEC2, OR13C9, MYH14, OARD1, OR2AP1, TRIML1, MRPS34, LYL1, NTAQ1, SPINK4, ASB15, ATP12A, OR13H1, KIF1C, SLC39A9, EIF2B4, PIAS3, MBL2, HTN1, LUC7L3, MBD3, SLC25A17, TADA1, RPS2, CHLSN, FRG2, COL9A2, ARHGEF4, ELAC2, TMEM131, NUDT1, RNF225, H1-8, NPHP4, PTPRF, DUSP15, TM9SF2, PDHX, TNP1, KRTAP13-4, UBE2D4, ZZEF1, RABL2B, BOD1L2, OR2A4, WDR83, ZNF20, OR5P3, LCE4A, CAND1, CD68, TMEM54, EIF4G3, NUP155, FHIP2A, SLC30A4, UBE2R2, SEMA3A, IRAG2, MATN3, ANAPC11, CEP72, PGLYRP3, C22orf23, GML, PSMA2, UCK1, SYTL1, TAAR1, ECH1, JTB, HOXD13, TMEM248, RINT1, SPINK5, GBF1, TRIO, FNDC4, RPL37, TTC17, OR1L1, CD8A, DAD1, TRIM32, SPAG11B, TMEM237, NOCT, EPHA7, TFG, ZKSCAN1, MAGEB4, CTRL, COX4I2, SLC6A6, RPL11, OMG, NENF, OR4C6, HOXA6, TIA1, PKP4, AADAC, IFNK, STK35, MED24, HILPDA, BCAS1, PRM2, PPIP5K2, ANXA13, NFIX, PHLPP2, CYP17A1, BICRAL, UFSP2, SLC17A5, TGFB3, LCE3D, WDR75, SPANXD, HMGCL, SAP18, TSPO, THADA, XPO7, HDHD3, SOX4, SPACA1, AGK, ADAM2, TAS2R3, TSHB, LGI4, RNF20, SAMD1, ERP27, WNT11, AIP, MBD4, HSD17B10, CDY2A, WFDC12, UQCRB, PHOX2B, HDDC2, CSAD, CEACAM5, METRN, CAPG, GALK1, KRT27, MMP27, EEF1B2, LRRC23, PGPEP1, RTRAF, SCGB2A2, IFNA10, AGR2, TRIM77, OR5P2, GNAI1, FRA10AC1, RPL19, NR1H3, CRBN, RFXANK, CCNB1, CMTM1, OR6S1, SACS, SYNJ2, FKTN, CYLC2, ANKRD50, IFNB1, HERC2, MBD3L4, C20orf173, KRTAP9-3, TRIM6-TRIM34, CWC15, CWF19L2, GGA1, HIVEP3, POLR3H, OR6X1, LIPK, RPS13, ROCK2, TLX1, LGALS1, GFER, CFDP1, RBM45, SOX8, TBP, TMEM33, FBXL18, TRIM41, COG4, MSRB2, RPS3, ABHD14B, FGF6, BUD31, AGO1, FAM76A, LSM14B, RPS27A, AKR1D1, PLEKHO1, KIZ, COX16, LIM2, KCNA10, EDEM1, TRAK2, DGCR6L, PEX3, CC2D1B, PIP4K2A, POLR2F, POLE4, RPS19, ATP2A3, KLF8, MBTPS1, NUCKS1, GTF3C6, HOXA13, GTF3C2, CIAO1, CBX8, RENBP, ATG2B, RPL22, APOC1, OR4A47, BRINP1, KCTD10, HEATR1, RASGEF1B, RPL13A, SPEF2, OR5C1, DEFA1, RANBP10, CDHR5, OR6K6, MGAT1, ANP32B, DEFA1B, SUPT6H, OR52N1, HMHB1, RNF38, CNPY3, DDHD1, VPS13D, GOLT1B, WNT3A, LYZL2, POGZ, ZNF331, SPO11, PMEPA1, GUCA2B, SLCO1B1, RABEP1, NEU2, RAD1, EBF4, ACVR2B, ZFAT, SDF2L1, FRY, IFI27L2, GPR119, SPRR2D, GANAB, RPL18, RPL3, B4GALT2, GPR50, MDFI, OOSP2, PRDM14, SLC18A3, SMCP, TMPRSS11E, FGF21, ITPK1, OR8H2, MMS19, GTSF1L, RTF2, SLC17A1, GCKR, ZBTB16, OR13C8, UQCC2, SLC41A2, ZNF750, VN1R4, PRR23C, TBX22, CELA3A, KHSRP, RNASET2, CCDC9, CRAMP1, KPNA1, STOML3, TCHP, COPA, NDRG1, FBXO21, DOP1A, OR2J3, ZNF304, RPL7L1, GMFG, CERS4, CCNT2, RAC1, KRT76, GPR31, GRXCR2, LIMS2, UGT1A10, SLC38A1, LIN28A, CHST5, CCDC88C, NPS, OR52E4, OR6F1, DIPK1A, KRTAP3-1, DEFB127, RPL18A, CCND1, FOXA1, RWDD1, TARM1, NFIC, TST, RPS12, CDC23, GATA4, SERAC1, TULP4, OR10AG1, ACMSD, ZMAT5, OR8G5, OR9G1, BMP15, REG4, TMEM202, SLC10A2, TXNDC15, POLR2I, ZAN, GABRP, GOPC, CST4, SURF1, PLEKHJ1, CARNMT1, ZNF862, ACVR1C, GAR1, OR5M8, MYH2, CNTNAP4, H2BW1, C6orf52, SNRPD3, SLC34A1, TAAR8, NAPG, FABP9, OR1D2, VTA1, LRRC40, ARG2, NRL, PAIP2B, ADAMDEC1, FAM135B, KRTAP10-3, LLPH, TERB2, ACAD8, CNGA2, KLHDC10, EMG1, DEFB126, ANP32D, BANF2, PYCARD, NOS1, ACADS, LGI1, SPATA31D4, RHOXF2, RAD17, NOA1, ORMDL2, MRPS7, MDFIC2, CIB2, NR2C1, CRISP1, SSH1, ACOT13, NOP14, PCDHB14, SEPTIN4, OR10R2, NAGLU, PADI3, GEMIN5, AKAP4, RPS15, CSNK1G3, AUH, ANP32A, AQP10, HEMGN, APOE, HNRNPM, F13B, CLIP2, ZCWPW1, RPS8, NUDT22, TRO, AAMDC, ASTE1, TRIM35, SLC25A36, NCR2, PRADC1, CPNE2, ATG14, PFN1, MAP4, RHCG, OR51V1, HSPA13, UGT2A3, MRI1, DNAJA3, POLR2J, ADIRF, OR2B6, PECR, RPL10, OR51I1, EMC6, MIA3, UBE2W, MAD2L2, SH3GL3, ATP7B, PRAMEF2, FBL, MYOM1, FOLR1, MICALL1, PSG8, TUBGCP3, TXN2, XPR1, ADGRG4, ENPP4, TRIR, KXD1, GSTP1, FAM3A, CCDC198, MBD1, PTBP2, RPS3A, ARMCX1, ITLN1, ZNF419, INS, SLC3A1, RPRD1A, CSRNP2, ARAF, KAT7, SCGB2A1, TBC1D31, OR5I1, PTCH2, UGT2A1, AMBRA1, MYOD1, DEFB118, TCERG1, ORC3, TCF21, RPL28, MAP2K7, FAM117A, NUB1, ANGPTL3, OR2Y1, CFAP68, APTX, C16orf89, ZNF174, RBP2, CCL7, KRT32, RASD1, PGM3, CYBA, FGG, DMRTC2, OR4Q3, PDAP1, ARFGEF2, DPH1, PSMD7, SNX8, ARGLU1, DDX20, IFT56, CEP250, DNAJC27, UCP1, COMMD7, ZNF211, SCFD1, BAG1, SIRT2, BAD, RPL5, OCRL, IL36A, ZNF416, RPS20, UGT2B4, ASTN1, LRRC39, MYH8, WDR36, DNAJC4, ANKRD30A, PDPK1, TRIM49D2, CCNY, EDC4, PSME2, ZNF510, VGLL1, TMEM108, DLAT, HOXA9, NKX3-2, CABP2, TRPA1, SHCBP1L, RPLP0, LANCL1, DUSP22, MTR, ESR2, FOXI3, CARS2, H1-1, PGAP6, MINDY3, SYF2, ATL2, FAM13A, LCE1B, CDR2L, THUMPD3, ZNF85, UBQLN1, SET, IFI35, DEGS1, CST9L, ANKRD36, PTGDS, URB1, MDGA2, LHPP, ALS2, CLDN17, RPL30, ALPI, ARRDC2, RPS16, ERMN, VAMP4, RNF186, EXOC1, CABP7, TRIM51, DNAJC16, LY96, SURF6, WDR83OS, CST3, TTL, ANO8, PPP5C, RAI1, PRM1, APOBEC1, ZNF787, ISX, CPSF7, CTCFL, COL19A1, CYP1A2, ZDHHC4, DNAAF11, KIR2DL1, RPL34, GCG, TFDP3, FRMD7, GGTLC1, KLHL12, LALBA, PARD6A, CDO1, EPN2, LARP1, BNIP3L, FBXO3, GHSR, STX10, TIPRL, MAGEB10, RANBP3, OR1J1, CEP126, IFNA1, GAGE1, KRT37, SEMG2, SLC67A2, IGBP1, ECD, AKR7A2, ABCB6, METTL8, KDM4A, CDC50A, CLCA1, ZBTB11, ENKD1, CHAT, LMOD2, FTSJ1, OR10J5, CPB2, COX7C, SEC31A, XPNPEP1, ARHGEF11, RPL24, NOL3, PAGE4, UBAP2L, ETNK1, PIGK, SMPD4, HOXB6, SETDB1, XPO5, SC5D, SLC17A2, FASTKD3, AIF1L, TRIM64B, SH3D19, TCOF1, COX10, PARP8, ATP5MC2, XCL2, STRIP1, SLC12A2, SDCCAG8, UBE4A, ACAP1, KCNK10, PPP2R3C, ZP2, CTNNBL1, ATF2, BPIFB6, ASZ1, CPXCR1, SLC36A1, LNPK, FAM194C, EIF3L, TBL2, UQCC1, STAMBPL1, AADACL3, PHF14, C9orf78, CD1A, APOA4, POTED, IGSF10, RBM5, LRRC41, CST11, TP53INP2, AMELY, RBMY1J, GPLD1, ATOH1, PHPT1, BST1, CD209, ASB1, NCBP3, SPAST, OR2F1, SUPT7L, ADGRG7, ATG16L1, MIS18BP1, MRPL3, SLC6A8, C8B, REG3A, CDS2, DYNC2I2, NBEAL1, S100A7A, HELLS, ATP6V1G3, BCL7C, E2F1, BIRC7, KRT33A, CFAP69, STPG1, RPLP1, TNRC6C, TMEM106C, INHBE, GUK1, FUT6, MAPK1, CFHR5, ESRP2, FBXO28, HSD17B1, TIMM9, C3orf85, ITIH6, HSD17B14, OR52A1, ETHE1, ZP4, GRHPR, MMP20, NAA40, STIM2, COX6A1, DLEC1, RASA1, PRAMEF10, GSTA3, MYL10, TRADD, CLPP, MPPE1, RPAP2, OR52B2, SLC15A1, CST9, CSN2, AMY1A, MIEN1, SUPT16H, CIMIP1, ISOC1, MTRES1, ZMYM3, STK11, CALML5, NIPAL3, HTN3, IGSF9B, IFT172, IER3IP1, CCDC102B, OR5K4, SH3PXD2A, PLCZ1, SSBP2, ENTHD1, LBX1, SLC15A3, PSMD5, CAPN9, GLCE, NAA25, CFHR3, CD63, DOK2, KLK3, TMEM258, CENPB, ZBTB47, NCKAP1, OR5AN1, IZUMO4, SLC2A4RG, RNASE1, ODF2L, APC2, SERPINA2, SULT2A1, LY6L, KMT2A, OR51F2, GPR15, RNF6, MON2, ZNF142, SPIN1, MED22, SPECC1, RPL21, SGTA, VTI1B, SEPTIN14, SLC25A39, PSMC3IP, CCDC179, ASB17, IL22, GLIPR2, REXO4, FIGNL1, TRERF1, LONP2, STYXL1, AREG, CAD, PEX5L, KRTAP10-5, HSCB, ZFP42, KRT6B, CFAP92, EIF3G, EXT2, MDN1, XPA, RRAGA, DNPH1, DEFB105A, CLDN24, MMP13, ZMYM2, DPP8, SLC25A27, HOXD9, PPCDC, BPIFA3, FBXW4, NTMT2, PGLS, ARID4B, HIRIP3, TMEM82, FAF2, MEPCE, YWHAE, EFR3A, CCDC172, WDR17, STAG3, ZNF41, LAMTOR5, MMP8, AHCY, TPT1, ACOD1, HOXD10, TLK2, STXBP2, RPL23, KDM5C, MT3, OR10A5, RPL36, ANKRD40CL, PUS7, KRTAP12-4, RPL31, RAB19, RBMX2, TMEM147, NEIL2, POLD2, GTF3C4, TRIM42, MRGPRX4, OAT, OR2T1, MTERF2, FAM8A1, HTR2B, RRP8, KRTAP9-7, BAZ2A, CDK19, PSTPIP1, RABL2A, NKX2-2, R3HCC1, UXT, FNDC8, MTRF1L, NEUROD4, OGT, LYRM1, CLMB, ACTRT2, C12orf57, OR1D5, PRAMEF12, FAM171A1, MAN1A1, FOXB2, MARCHF6, KRTAP19-8, DEFB112, A1CF, NUP42, DLG1, UBL4A, CEP170, C9orf72, ANGPTL6, RSRP1, C1RL, RPTN, RPL27, KRTAP11-1, TCEANC2, IK, RFX3, EPB41L4A, TSFM, ATG10, PODNL1, CLASP1, TRIM48, IFT80, EPX, EDRF1, OR6C2, ART3, ADGRF4, EIF4A2, FRG2C, TAS2R8, RAMP1, KRTAP4-7, CBLL1, QDPR, INS-IGF2, BCL9, ARHGEF17, SETDB2, NFKBIB, ETV2, RMDN2, NXPE4, GDE1, STK32B, EPYC, NSFL1C, ARHGAP4, PLEKHA5, SETBP1, TIMM8B, SLCO1A2, KCNN2, ZPR1, SRPK1, UGT1A8, PAM, MAU2, OBI1, CREB3, CCDC25, BIVM, HIGD2A, FSTL3, PLXNC1, PEX5, OR13F1, GLCCI1, OR5AP2, MED23, FBXO11, OR51M1, LIG3, TNIP1, MAGI3, MED12L, SLC11A2, TAS2R7, EVI5L, MAGEA3, GSE1, RBP1, PPP1R1A, OR6Y1, PAX3, MPHOSPH9, YTHDC2, SLC6A1, KRTAP6-1, THG1L, TLE3, ZNHIT1, RPS24, NTAN1, SART3, IRS4, BOLL, OR5H2, IL37, CYP2C9, SIGLEC6, FOXI1, RALY, INPP5E, COQ10B, LCE2A, AFM, GOLGA6D, C19orf53, OR5T1, HPS4, KRTAP4-11, MYF5, DYNC1LI2, TTLL8, PAGE1, PRR23A, MYL6, FOXJ2, OR56A4, PRDM11, PALM, BLVRB, RPS25, TRPV5, PRDX4, YJU2, EIF4A3, NFILZ, RRAGD, IMPG1, DRD3, KIF2C, RPS15A, MAN1C1, UTP25, USE1, NARS1, USP28, ATG5, RGP1, CIDEB, HMGXB3, SEMA6D, STX4, HOXD11, RPL32, ORC2, LACRT, SPACA7, LDHA, DNAJC10, USP26, OR2T35, UGT3A1, ADGRB3, NUBP2, OR2T3, STAT1, LRP12, KIF11, VAMP8, ARHGEF7, PFDN5, RPL35, RANBP6, ZNF214, MRPL51, LAMTOR1, AMHR2, MRS2, RPS10, AREL1, NXPE3, UBTF, CASP14, HELT, SPAM1, RPS6, SPANXB1, SEC23A, BHLHE23, UBE4B, LRMDA, ZFAND5, OR5H6, SLC46A3, KIF3B, DOCK4, EDDM3B, ABHD17A, PDRG1, APLP2, THUMPD2, PYDC2, CUL2, TMEM219, ZSWIM4, COX17, SCD, GSC2, CHURC1-FNTB, LAMC3, CSH1, CDKL5, FTL, ZC2HC1A, CST8, AKAP6, MIF4GD, SNX11, POLR3E, CASD1, OR2T27, FNBP4, C19orf25, DKK3, OR4D10, BARHL1, NME4, FAM47A, HEATR5B, NUP58, OR4K17, EEF1D, GGH, DDI1, PKN1, UBE3B, RPS11, MOSPD3
Column: 41598_2020_65916_MOESM8_ESM.xlsx-Brown-Supplementary_Table_S7_Gene_module_assignments_and_correlation_in_CTE_CTE_AD_and_AD
Caption: (GS) for CTE_CTE/AD_AD, module membership (MM), and p-values of all modules in Supplementary Table **S7**  Supplementary Table 7

Genes (1344): RPL36, NXPE3, OR1D2, OR9G1, TMEM82, ADCY3, CBLL1, CC2D1B, PGPEP1, OR51F2, ODF2L, NDUFAF7, MAP2K7, TAS2R3, SH3D19, PRAMEF2, EPYC, SUPT7L, AMHR2, OR5AP2, RAD17, C8B, KRTAP9-3, MAGEB10, MGAT1, ADGRB3, LYRM1, PRDX4, FHIP2A, NOS1, C6orf52, STK32B, CD68, EDEM1, TMEM33, VTI1B, EIF4A2, ZMAT5, YTHDC2, AGR2, RALY, PADI3, UBTF, GK2, CARNMT1, ANGPTL3, HCST, CEP170, NUP58, ATOH1, HPS4, PPP5C, MYL10, RPS19, MMS19, OR13C8, CHURC1-FNTB, LIM2, KIF2C, C12orf57, PRICKLE4, USP28, PAOX, SLC15A1, PHF14, DNAJC4, KRI1, KDM4A, CDX4, FBXO28, ZNF211, NME4, INS, MON2, NR1H3, C22orf23, TRAK2, MBTPS1, DEFB112, WFDC12, ATP6V1G3, LGI4, TNRC6C, SLC25A27, SPANXD, USP31, RANBP3, NDUFB8, DKK3, MRPS7, MRPS34, GABRP, KPNA1, ARAF, FAM135B, RGP1, ESR2, XPNPEP1, CWH43, EDN2, ZC2HC1A, RPS8, AMY1A, UBE2W, UTP25, CRAMP1, ATP12A, C9orf78, GLCCI1, CCNY, GIT2, ERMN, EEF1B2, SLC67A2, OR2Y1, MON1B, OR5P2, RDH8, PMEPA1, SERPINA2, SULT2A1, PLXNC1, OR2B6, SLC15A3, MIS18BP1, TCHHL1, TCHP, KIAA0930, GAGE1, PFDN5, HMGCL, EFR3A, BIVM, KLHDC10, ORC2, KRTAP10-5, EPX, CSN2, PAX3, IGSF10, ELP1, RPS11, TUBGCP3, KIF11, GUK1, IDO1, ATP1A4, ADIRF, DYNC2I2, EIF4A3, CHAT, PDHX, SYTL1, SLC11A2, KAT7, NUP42, PAXX, CLDN17, STK11, LUC7L3, SCGB2A1, ENPP4, KRT32, BCL7C, TMEM106C, CCDC172, NARS1, ZCWPW1, WDR75, ACTRT2, OR5P3, CSH1, EPN2, NUFIP1, CD1A, LGALS8, ZNF304, MYH2, ATF2, SART3, SC5D, KRTAP12-4, CELF6, RENBP, CTNNBL1, TST, CDS2, OR5H6, EDDM3B, SEMG2, ETHE1, TCF21, KLK3, OR5AN1, WNT3A, CLMB, SHCBP1L, LCE1B, ZNF205, RPL3, DOK2, SEMA6D, REG4, CFDP1, OR2AP1, NCR2, BMP15, IK, HTN1, RPL18, SETDB1, EEF1D, KRTAP24-1, SAP18, BCL9, WNT2B, UQCRB, FAU, OR56A4, OR13C9, MBD3, TAAR8, XPA, STAG3, ATL2, ATG14, COX4I2, SLC38A1, RPL37, DNAJA3, DMRTC2, LMOD2, APOBEC1, C16orf89, EPHA7, CDC23, PAGE1, NOP14, HEATR5B, PGLYRP1, TMEM147, PRR23A, KRTAP6-1, IER3IP1, CCND1, STX10, LLPH, ADAM21, IL36A, LSM14B, DEFA1, SDF2L1, GOPC, TRIO, ITGAE, ITPK1, SFXN5, SCPEP1, HIVEP3, LRMDA, TXNDC16, DNPH1, XPO7, LANCL1, UXT, TIMM9, VAMP4, APOE, HOXD10, IFI35, AIF1L, ZNF484, VPS50, CCDC9, GPR31, PPT1, RPL7L1, CIZ1, PNLIP, TSHB, MAEA, FTL, MIEN1, OR4D10, RANBP6, RFXANK, ASB15, DKK2, CWF19L2, AKAP4, RPS3A, ACVR2B, ORMDL2, RPL22, ZMYM3, ASZ1, ARHGEF17, OR5H2, TLX3, UBE4A, ZDHHC4, LCN6, KRTAP5-3, NTMT2, ATG2B, ARFGEF2, ARX, KHSRP, ISOC1, PPP1R1A, FAM120B, TCERG1, KIR2DL3, RPL21, TNP1, MPPE1, NEU2, GSTA3, COMMD7, GRHPR, SLC6A6, FGG, PFN1, TMEM258, TCEANC2, SPAG11B, NIPAL3, NKX2-4, TMEM248, ASTN1, EDRF1, ATRN, ADSS2, FRMD7, LNPK, MBD4, SLC17A1, RFPL4A, GPR15, ZPR1, TP53INP2, SLC41A2, MMP13, SLC10A2, NXPE4, FUT6, UGT1A1, RSRP1, HSD17B1, MBD1, SGPP1, GALK1, FOXJ2, DIPK1A, SNRPD3, RPS24, KRT27, SDCCAG8, DCBLD2, GSE1, RPS13, SERAC1, TRIM42, DOP1A, ZNF20, PSTPIP1, GLIPR2, INS-IGF2, GAR1, F13B, RPL34, SPATA31D4, FNDC4, OR6C70, RPS3, PCDHB14, CABP2, OR6C2, ALDH1L1, SEPTIN14, WDR36, MAGEB2, PARD6A, ZP4, SMCP, RPL27, RTRAF, PSG8, GHSR, PSMC3IP, LIMS2, RAI1, OAT, NUB1, TARM1, MBL2, ANO8, RPL6, DDHD1, VGLL1, RPL23, LIPK, SPACA7, GRXCR2, URB1, KIZ, STK35, MED23, SLC25A39, POMC, NPHP4, UGT2B4, CCDC181, IL2, OR4K17, GCHFR, NUDT1, ANKRD9, GSC2, SUPT6H, BHLHE23, PCYOX1, CCDC25, CIAO1, C1RL, RALGPS1, SPRR2D, CST4, KRTAP4-7, ARHGEF11, CFAP92, CDC50A, BAG1, BICRAL, RHCG, PECR, BLVRB, UGT3A1, PALM, TMEM247, GGTLC1, FBXO11, PTPRF, MINPP1, TIMM8B, H1-8, CCNB1, KDM5C, CPXCR1, ATP2A3, METRN, TMEM237, HELLS, ATG10, GCG, CDK17, ZMYM2, FNBP4, OR6Y1, MTRES1, CCNT2, DDX20, VPS36, CTCFL, HSPA13, CCL7, DUSP15, SEPTIN4, MT3, IFT80, SLC6A1, PCDHB10, MYF5, GTSF1L, OGT, ZNF419, SGTA, IFT172, SNX14, ACVR1C, ETV2, CABP7, MAGEB4, SNX8, WSB1, RPS15A, DPH1, RNASET2, RASD1, ADGRF4, SUPT16H, SLC17A5, ARID4B, AAMDC, GOLGA7B, AUH, TXN2, RMDN2, ZBTB16, EVI5L, ARRDC2, MAGEC2, RPL19, HELT, RNF6, RABL2A, METTL8, TTL, SEC31A, FKTN, SPAST, ANGPTL6, UBE3B, DLG1, OARD1, SLC17A2, HMHB1, TAAR2, CDO1, GCM2, FOLR1, STYXL1, UGT2A3, OR6F1, THG1L, ZDHHC15, CAD, COX7C, PPCDC, NUCKS1, HSD17B14, CTRL, IFT56, SERF2, RNF44, ADAMDEC1, STIM2, OR4Q3, EXT2, FAH, CINP, STOML3, MINDY3, MMP20, CST11, GTF3C4, APLP2, CMTM1, ABHD17A, NENF, LRRC40, KCNK10, TTC17, MEPCE, ZZEF1, PTGDS, UBE4B, NPS, RNASE1, RABL2B, TULP4, RABEP1, MAN1A1, AFM, PRDM14, FOXI1, SPSB2, FAM13A, B4GALT2, PSMA2, SIGLEC6, OR52A1, SPINK5, KRTAP13-4, UGT2A1, KLF8, ALPI, CLPP, PYDC2, ACVR1B, STXBP2, UBE2R2, STAT1, HOXB6, FSCB, MSRB2, BOD1L2, ZNF510, IL37, MYOM1, LCE3D, ARGLU1, LAMC3, ATG5, UCK1, GC, SLC25A17, DEFB118, ETNK1, GMFG, OR6K6, OR10AG1, HEATR1, RAC1, PPP2R3C, EBF4, GPLD1, CIB2, SSH1, SNX11, LIG3, SMARCD3, HSD17B10, KIR2DL1, SETBP1, IRAG2, ANKRD36, TRADD, EIF4G3, LARP1, AADAC, FAM47A, FIGNL1, CRISP1, NR2C1, HOXA6, MRPL3, ZNF286A, OR10R2, OR4F5, UBE2D4, LCE2A, SURF6, BRD9, SEMA3D, ABHD14B, CALML5, ANXA13, FRA10AC1, XCL2, RPS27A, WDR83OS, RANBP10, HEMGN, SH3GL3, ARHGAP4, WDR37, SLC39A9, CPB2, FGFR1OP2, ANP32A, PEX5, MTFR1L, NCKAP1, HILPDA, ARL2BP, STAMBPL1, TRIM48, PDAP1, TAS2R4, SPINK4, MAU2, MED12L, CEP72, OR6S1, ERP27, CLCA1, USE1, ACOT13, OR1D5, RBP1, CRBN, POLR3H, HTR2B, RNF38, CST9L, FASTKD3, CBX8, VPS13D, RBMX2, CDKL5, PDPK1, OR8H2, CYP17A1, ZBTB47, COX16, TIA1, ZNF85, ZBTB11, PRAMEF12, TMEM54, FGF6, HOXD11, TMEM219, USP30, CLIP2, INPP5E, TMEM202, PPIP5K2, TGFB3, SLC18A3, MTRF1L, ZNF750, OR51M1, DOCK4, WDR17, PCNX1, TAS2R7, ALS2, TRIM6-TRIM34, CFHR5, RAD1, AREL1, DGCR6L, BIRC7, KRT33A, RELCH, CASD1, BANF2, RPL24, PASD1, RPL28, RBM5, MAD2L2, AKAP6, CATSPERG, PHOX2B, PLEKHJ1, COX6A1, TRIM64B, ELAC2, RPLP0, OR1J1, SLC12A2, LBX1, OR13F1, SRPK1, RPS20, CIMIP1, GFER, OR2F1, ARMC2, SEC23A, ATP7B, OR5T1, LRRC41, XPO5, MRGPRX4, USP26, ZP2, ZFP42, POLR2F, IMPG1, RPS15, FNDC8, SOX4, TBX22, BCAS1, FHOD3, IFNB1, WNT11, SYNJ2, PGLS, RPLP1, MYOD1, DPP8, TRERF1, TBP, PGM3, OR13H1, LIN28A, E2F1, PHPT1, GUCA2B, A1CF, GLCE, TRIML1, LOXL3, LAMTOR1, OOSP2, COL9A2, ARHGEF7, KRT76, PAIP2B, OCRL, EMC6, ADAM2, NHERF2, ZNHIT1, IFNA10, PAGE4, BPIFA3, CCDC88C, NTAQ1, MARCHF2, ARMCX1, RPS10, PRAMEF10, SLC2A4RG, DYNC1LI2, THUMPD3, FAF2, MRS2, TPT1, MDFI, TRPV5, PRDM11, CPSF7, SCFD1, OXT, TTBK2, ARL1, OR52B2, AMBRA1, RNF20, SLC46A3, CCDC198, ASB17, CNGA2, MICALL1, PDRG1, RINT1, HOXA9, LYL1, NKX3-2, ACAP1, RABGEF1, RPS12, ABCB6, APTX, TMEM131, BUD31, FTSJ1, HTN3, NOL3, CYP2C9, FRY, STX4, LRRC23, MPHOSPH9, SIRT2, ADGRG4, TMPRSS11E, LTO1, OR2J3, WDR83, SOX8, KRTAP3-1, YWHAE, DEFB127, ARG2, KRTAP4-11, LCE4A, OR2A4, HIGD2A, ZNF142, SLC34A1, TFDP3, UBQLN1, BARHL1, BPIFB6, SAMD1, TXNDC17, APOA4, XPR1, KRTAP11-1, UFSP2, COX10, GOLT1B, CDY2A, PIGK, EIF3L, LRP12, PEX3, FBXO21, GTF3C2, TRIM32, ACMSD, ARMH3, OR8G5, CREB3, UQCC1, DDI1, SRPK2, R3HCC1, APOC1, PTBP2, LMBR1, TRO, ANP32B, NEUROD4, LSM5, FBXL18, GATA4, RASGEF1B, ANKRD40CL, TXNDC15, SACS, ENKD1, LHPP, TTLL8, FAM3A, PARP8, CCND3, C1orf54, UGT1A10, OR5I1, TCFL5, MAGEA3, ISX, TM9SF4, MRI1, VAMP8, TSPO, CLASP1, ORC3, HMGXB3, SPAM1, RNF186, MTR, MED22, ZFAT, LALBA, POGZ, VTA1, KXD1, SMR3A, RPL35, OR2T3, GANAB, IGSF9B, CFAP68, ART3, NLRP5, HIRIP3, PRR23C, COL19A1, CST9, ATP5MC2, SPIN1, OR51V1, RPL18A, PKN1, RFX3, RHOXF2, RBM45, MMP27, MDGA2, RPL10, NOP53, H2BW1, RPS16, SERPINB3, MAPK1, GSTP1, GGH, AQP10, BAZ2A, RBP2, THADA, PEX5L, DNAAF11, SRSF5, MARCHF6, IRF3, HDHD3, CHST5, ANKRD30A, TRIM35, ZNF787, TAAR6, ZNF780B, CWC15, FABP9, ZSWIM4, CNTNAP4, NFKBIB, LAMTOR5, POLR2J, DAD1, NTN5, CSF2, CELA3A, DEFB126, MATN3, FSTL3, CENPB, TBC1D31, HERC2, KITLG, GOLGA6D, ZNF331, TMEM245, PSMD5, MAD2L1BP, FAM117A, CRAT, MAN1C1, ECH1, TAAR1, TNFRSF9, FBL, EPG5, GEMIN5, NUDT22, CST8, REXO4, TRIR, TIPRL, INHBE, FAM194C, NAA25, SLCO1B1, PODNL1, AADACL3, NAGLU, LACRT, RASA1, CEP126, OR52N5, PSMD7, SMPD4, TLE3, CAND1, RPS25, ACADS, PLEKHO1, RPTN, TSFM, HOXC11, GPR119, OR10J5, TRIM41, UBAP2L, CCDC39, LY96, FBXO3, BOLL, FBXW4, MYH14, CD63, LYZL2, OR4C6, IRS4, ROCK2, HES6, RPL7A, ECD, RRAGA, ZNF416, C9orf72, TLK2, GCM1, AGK, TM9SF2, NSFL1C, MED24, AKR7A2, PGAP6, CDK19, NUBP2, VASH1, OMG, BAD, AGO1, DLAT, BNIP3L, QTMAN, CSRNP2, NFIX, BST1, DNAJC27, NAPG, DRD3, HNRNPM, TBL2, POTED, UBL4A, FAM171A1, ANAPC11, BRINP1, PLCZ1, EMG1, SLC36A1, LGALS1, HSCB, TNIP1, UCP1, CD209, YJU2, KRT37, ZNF214, POLR2I, SLC6A8, ENTHD1, COG4, ACOD1, CUL2, TRIM51, SPACA1, KMT2A, ACAD8, RPL11, DNAJC16, APC2, GTF3C6, OR2T1, TLX1, GPR50, ZNF862, RPL13A, RAMP1, AGBL5, SEC61B, SPO11, SLC25A36, SQLE, NOCT, LONP2, SET, POMP, REG3A, ZAN, GBF1, RPS2, CCDC124, TMEM108, GDE1, FRG2C, TRIM77, CST3, RPRD1A, IFNK, ZNF41, CEP250, C16orf78, PPY, STPG1, C19orf53, MOSPD3, PHLPP2, IGBP1, CSNK1G3, CIDEB, COX17, LRRC39, KIF1C, PRADC1, DUSP22, JTB, RPL7, TERB2, TCOF1, CSAD, GGA1, ZKSCAN1, MYL6, FAM76A, OR52N1, CPD, NFIC, SPP2, ASTE1, HOXD13, RAB11FIP4, NOA1, MTERF2, TAS2R8, STRIP1, RPL5, OR10A5, ANP32D, EIF2B4, CYP1A2, EXOC2, POLR3E, DPPA4, OR5C1, RPL31, LGI1, MDN1, MIF4GD, HOXD9, ARHGEF4, OR52E4, POLR1H, CARS2, NCBP3, MBD3L4, NTAN1, CAPG, RPL32, THUMPD2, IZUMO4, RTF2, SEMA3A, NUP155, KCTD10, SLCO1A2, FOXB2, RRP8, MANSC1, SURF1, OBI1, NBEAL1, PRM2, OR5K4, ANKRD50, KRTAP9-7, PSME2, RWDD1, CEACAM5, OR6X1, PUS7, NKX2-2, KRT6B, GAB2, IFNA1, KRTAP19-8, IL22, DCUN1D4, LDHA, KCNN2, KLHL12, DEFA1B, GPR32, KIF3B, TFG, SPANXB1, TADA1, FBXO42, PTCH2, RPS5, EIF3G, SPEF2, RRAGD, CHLSN, COQ10B, CYBA, ZFAND5, CFAP69, RAB19, FOXA1, SSBP2, COPA, HOXA13, ESRP2, KRT36, NDRG1, SLC3A1, OR2T27, AIP, FAM8A1, CYLC2, ASB1, PIP4K2A, OR1L1, KCNA10, KRTAP10-3, RPL30, NEIL2, SYF2, EPB41L4A, CDR2L, CDHR5, ST6GALNAC4, DNAJC10, PLEKHA5, TRPA1, CNPY3, PGLYRP3, CFHR3, PIAS3, PYCARD, PKP4, FRG2, CAPN9, RHOXF2B, ATG16L1, CPNE2, HDDC2, CASP14, ADGRG7, OR4A47, REPS1, CCNI, AREG, MIA3, EXOC1, S100A7A, QDPR, VN1R4, DEGS1, OR5M8, MMP8, POLD2, SETDB2, ITIH6, MRPL51, KDM5B, GML, OR2T35, AMELY, CERS4, RBMY1J, NRL, C20orf173, NT5C, AHCY, GNAI1, CCDC179, FOXI3, LRRC74A, OR51I1, EDC4, RPAP2, ZNF174, GCKR, SH3PXD2A, IFI27L2, C19orf25, MAP4, CD8A, POLE4, HEATR3, PAM, CCDC102B, SCD, MYH8, H1-1, MAGI3, SCGB2A2, FGF21, CLDN24, SLC30A4, DEFB105A, SPECC1, RPS6, NAA40, PRM1, ITLN1, DLEC1, UQCC2, AKR1D1
Column: 41598_2020_65916_MOESM8_ESM.xlsx-Brown-Unnamed_1
Caption: (GS) for CTE_CTE/AD_AD, module membership (MM), and p-values of all modules in Supplementary Table **S7**  Supplementary Table 7

Paper: PMC7264177 (part 1 of 3)
